Source: Rummagene, which extracts columns of genes from supplementary tables. Genes are given as human symbols even where the study used another organism, and not in the table's order.

Genes (24): ALDH1A2 AURKAIP1 CAMK2A CDH1 CDH3 CSNK1D CSNK2A2 CTNNB1 CTNND1 FOSL1 HNRNPH2 INO80 ITGA5 ITGB1 LGR5 PLCB4 RAC1 RPL13 RPS19 RPS5 SDHA TBP VIM YWHAZ
Column: oncotarget-10-2930.nxml--OMIM
Caption: primer sets were used to amplify the gene product for quantitative RT-PCR and sequencing (**Table 1**)  Primers used to assess gene expression and sequence coging regionsAURKAIP1ALDH1A2β-cateninCAMK2AE-cadherinP-cadherinCSNK1DCSNK2A2FOSL1INO80ITGα5ITGβ1LGR5p120ctnPLCB4Rac1VIMENTINHNRPHRPL13RPS5RPS19SDHATBPYWHAZP-Cad

Genes (16): ALDH1A2 AURKAIP1 CAMK2A CSNK1D CSNK2A2 FOSL1 HNRNPH1 INO80 LGR5 PLCB4 RPL13 RPS19 RPS5 SDHA TBP YWHAZ
Column: oncotarget-10-2930.nxml--Symbol

Paper: PMC6508207
